Source: Rummagene, which extracts columns of genes from supplementary tables. Genes are given as human symbols even where the study used another organism, and not in the table's order.

Genes (1339): USP18, MX1, LASP1, PDE8A, CCNH, APBA2, ARID5B, CD99, TCEA1, RPN2, SRGN, SLAMF1, UBA7, TYMP, LDHA, WNK1, ANXA2, ANXA6, ZAP70, ARF1, TMEM50A, PTPN22, OSTC, NDUFA13, PIK3R1, TBC1D10C, SELENOW, PGAM1, PIP4K2A, RHBDD2, CCR6, RPS4X, PARP10, AQP3, CALM2, CDC42, TPM4, PIM3, RPL13A, HSP90AB1, NINJ1, GPR65, RPLP2, FCGR3A, ITGB7, SCML1, NR4A1, PECAM1, SLA2, RPS16, TADA3, BLOC1S1, CMTM7, PLEKHG3, TNFRSF1B, NSA2, SERF2, LDHB, GBP4, ME1, EML4, EEF1G, SAMD9, ARF5, IMPDH2, GET3, SP110, ACAA2, HSPE1, RPS29, BEX2, LSR, GBP2, CMPK2, SELL, MCL1, ZFP36L2, STARD3NL, NFKBIZ, GSTK1, TLE5, ATXN1, MATK, HNRNPUL1, EZR, DUSP2, PRKCB, IFIT5, RASAL3, ADGRG1, MAP3K8, OXNAD1, NCR3, ITGAL, EVL, SMIM29, LITAF, RPL36, CD53, DUSP5, TCEA3, TIMP1, GABARAPL2, GNLY, TSEN54, CYTH3, CEBPD, VSIR, ITGA4, ABHD17A, MOB1A, PAG1, COX6A1, DGKA, LAIR2, CLEC11A, DEGS1, SKAP1, SH3BGRL, SYT11, RAB8A, GNB2, GNG5, UXT, DUSP1, LGALS1, MT-ND4L, PLXND1, PDK1, LCP1, RPL36AL, BACH2, ARAP2, TUBB, CMTM6, CLN3, MBP, ASCL2, ADSL, COX4I1, DNAJC1, ITGAM, CNN2, TLN1, AKIRIN2, KIR2DL3, PPIA, LPAR6, EMB, GNAI2, IDH2, ZYX, FOSB, RHOG, SLAMF7, MYL12A, KLRF1, PSMB10, A1BG, SYNGR1, ZNF831, RPLP0, FUT7, PFN1, GNAI3, CD3D, IFIT1, SUPT4H1, CD28, BCAP31, FKBP11, RTKN2, PIK3AP1, DNAJB6, STAT1, HERPUD2, SKAP2, UBE2L3, PPP1R12A, KRTCAP2, SYNJ2, TTC16, MACF1, ETV3, SESN3, TPM3, APOBEC3C, PPP4C, EIF3E, SRI, IFI35, PAXX, ARL6IP5, ARIH2, UTS2, CREM, CTSS, CD164, CEP78, CYCS, NSD3, GLIPR2, SPON2, CNOT6L, TNFSF13B, DSTN, GYG1, FCER1G, SPRY1, GOLGA7, MTFP1, SUSD3, HLA-C, RPS28, MT-ND4, OTUB1, ATP6V0B, HSPD1, PARP9, LATS2, IL6R, HCST, EIF2S3, PSMB3, JMJD6, USP28, TNFAIP3, UHMK1, HOPX, SYTL3, GNPTAB, CTSD, SERPINB6, HLA-DQB1, CFL1, GZMM, ELOVL1, VAMP2, CD8A, RGS2, EMC7, TENT5C, ADAR, TGFB1, EPHX2, TMED5, PPP3CC, SAMHD1, CASP8, OGDH, TUBA1C, BTN3A2, DRAP1, ANXA1, KLRC3, NSMCE1, TNFSF8, BRK1, RPLP1, ARRB2, RAB37, RPS4Y1, MAP4, RPL19, TMBIM1, NFKBIA, TMED9, TMX4, SERTAD3, CAMK4, SP100, KIF5B, CMC1, SLC66A3, PRR5, TAP2, SNED1, CYBA, CISH, HNRNPLL, TPST2, CFAP36, PKM, IFI6, FXYD5, RHOA, TMSB10, TMA7, ATP6V0E1, RPS3A, GLUL, PPA1, MAGOH, CD69, SRPK2, MAP3K1, PIM1, DNAJA1, MAPK1, CD226, ZBP1, GPR141, ENC1, PCSK1N, SARAF, RALGPS2, ESD, IL7R, VCL, IDS, FLNA, PGGHG, TAGAP, CXCR6, PDE4A, ITGB1, SMIM10, CD7, PLCH2, TBCB, DHX58, OS9, NACA, PPP1R16B, CD81, DOK2, INPP4B, RIPOR2, NEIL1, IL2RB, RNF125, LYN, CTSC, KDSR, NT5E, CSNK1D, NME2, MYL12B, TSPAN14, ZEB2, GAPDH, CD63, FTH1, CD40LG, CALR, ITK, UBE2A, CMTM3, TUBA1B, CBLB, ELK3, WDR1, PIM2, ETFB, RSL1D1, SCAND1, HMGN4, RPL5, MYL6, MAFF, SELENOT, CAST, HLA-DPA1, IFI44, CES1, PLEKHF1, TINF2, XBP1, SNRPB, SF3B5, IRF2BP2, RPSA, RCBTB2, WDR83OS, GABARAPL1, RNPEPL1, CD47, SMCHD1, ABO, FOSL2, IRF7, KLRC4, PDE4D, TNFRSF4, RAP1GAP2, SEPTIN7, OPTN, NRIP1, YWHAQ, GADD45B, OSBPL5, PNRC1, MT-CO1, LY6E, GIMAP4, IQGAP1, SLC7A5, APEX1, CDKN2D, ATP5MF, RARG, RPL37, TBX21, CCDC107, RPL12, PSTPIP1, EIF1, PRKCH, JUNB, SYTL1, LAP3, SUN2, RNF214, DNAJB9, GZMH, VASP, FCRL6, ACTR2, PARP8, CCL4, HINT1, RSAD2, PLCG2, PLSCR1, BEX3, DDOST, HELZ, HLA-DRB1, RABGAP1L, GBP5, PPP1R15A, PABPC1, AP3M2, IFIH1, PRDX1, GSN, MSC, UBE2F, IFIT3, SELENOK, NSG1, TAGLN2, HLA-DRB5, UBE2J1, GZMB, TESPA1, SUB1, TXK, EPS15, CXCR3, CKLF, MIDN, B4GALT1, IL32, SELPLG, TMT1A, IFITM2, NR3C1, COX8A, ATF7IP2, CD300A, SSNA1, PRF1, CX3CR1, SELENOS, INF2, RNF167, PLSCR3, SYTL2, SHMT2, LYST, AMD1, PTP4A2, RAC2, AHNAK, ZBTB1, CALM3, KLRB1, KCNAB2, CCNDBP1, ANKRD27, NUCB1, PLEK, RAC1, RPS10, BSG, SMDT1, NOP53, BCL2, CACNA2D4, S1PR1, POFUT4, RHOB, KLRC2, MED15, PRDX5, RACK1, MAPKAPK2, ACTB, ITM2C, TMSB4X, KLF3, CCL5, CNPPD1, KLRD1, TRAT1, SF3B2, MAP2K3, CAPN1, LMNA, EID1, NAA50, RPS5, RNASEK, ARHGDIA, CD244, TMEM59, CDKN1B, NR4A2, LRP10, RAPGEF6, PDIA3, STK4, ARL5A, ANP32B, THRAP3, CLIC1, CD52, NR1D1, DDX60L, FERMT3, FCRL3, SOX4, ADD3, IRF1, RPL34, PTGDR, MAST4, PFKFB3, FOS, RNF213, CD44, PBXIP1, CAPZB, FMNL1, FAAH2, PROK2, MTHFD2, IRS2, SYNE1, RPS24, MAL, SHISA5, CD74, LRRFIP1, TMEM273, RPS15A, LAG3, LSP1, ANXA4, FCMR, PI16, TXN, MGAT4A, MVD, CRTAM, CLSTN3, LAPTM4A, PER1, IL2RG, CIAO2B, RPS6KA1, IL18RAP, STAT4, CDC14A, SON, RBM8A, ZNF786, PTPN7, FBXW5, RELB, SAMD3, ARL4A, PIK3IP1, IFI16, DPP4, RPL36A, GPR183, CYB561, SLAMF6, TIPARP, JAK1, SIRPG, SSBP3, KPNA2, ITGB2, CD37, DUSP16, HERPUD1, SH3KBP1, EEIG1, CD55, TCIRG1, EIF4A1, HPGD, HPS1, AKAP13, NCR1, RNF19A, CAP1, SEC61B, CLDND1, HP1BP3, RAB9A, BLK, HSP90AA1, MFGE8, RPS9, MYBL1, CTSA, ZBTB38, RAPGEF1, FGFBP2, C1orf21, ATP1B3, YBX1, BEX4, EIF3L, PHLDA1, NPM1, CISD3, HNRNPA3, RPL22, UBC, NDUFB9, SURF4, HLA-F, RPL35A, CHMP5, CD9, TOB1, TRIM22, S100A10, ARL4C, ATG2A, HLA-DQA1, GIMAP7, EIF2AK2, TNIP1, IL10RA, GPR108, RPL21, MX2, OAS2, CNP, NAPA, MAPK1IP1L, JAML, LAMP1, GSTM2, CRIP2, DDX21, RPL32, HERC5, GNG2, ORMDL3, NUCB2, YARS1, ITM2A, CD6, HLA-A, CCR7, S100A11, RGS10, CD247, FBL, DGKZ, IER2, TMEM123, OAZ1, LGALS3, ELOB, SSR4, TYROBP, SH3YL1, RRAS2, KLF2, ALDOA, GOLGA4, CHD1, ERN1, SNX9, GBP1, USP36, GTF3C1, GPR155, CYB5A, FES, GALT, OSM, SIGIRR, DHRS7, EHD1, ADAM8, HLA-DRA, ABCB1, RHOC, TPI1, ATF7IP, XAF1, ICAM2, MCUB, CD84, MYADM, HNRNPF, LPCAT1, SERP1, CTSW, RALY, SS18L2, PPP2R5C, ARHGAP25, CYRIB, RPL28, ZBTB16, BTG2, PXN, NIN, SNRPG, EEF1A1, SEC61G, RPS21, KLRK1, ADGRE5, ARPC2, TMEM243, NICOL1, COTL1, IFNGR1, VCP, SH3BGRL3, H3-3A, SP140, RAB5IF, RGCC, COL6A2, COX7B, RUNX3, PIEZO1, ATP2B4, APOL6, GLTP, PSMB6, CLIC3, GLIPR1, HELZ2, RNF166, TRPV2, ERGIC1, SF3B4, LEPROTL1, P4HB, CCL4L2, RPS3, PERP, FXYD7, CD5, HSPA5, SSBP4, UBL5, RPL4, PDE3B, ADRB2, STK10, PRNP, MCOLN2, ZNF331, YPEL5, VAMP5, CD79A, RNF149, FLOT1, CD248, GCSAM, THOC3, TTC38, SCAMP2, TC2N, NCOA1, PTGDR2, CHMP7, TGFBR3, ZFP36, NDUFA6, DCXR, TRAF3IP3, STK17A, RPL11, CRLF3, EEF1B2, RCAN3, CERK, SHFL, RGS19, INPP5D, PPM1K, CCDC12, F2R, LEF1, ZFP36L1, UBE2E3, ARPC4, BTF3, WAS, TRAPPC1, SHKBP1, CLEC2D, CDK2AP2, GZMA, EIF4G2, SAMSN1, CHMP2A, SPCS3, MIF, MYOM2, MYH9, RPS25, CARD16, RPL22L1, HCLS1, DDX6, RHOF, JUN, PYCARD, NELL2, NOSIP, CD2BP2, ABI3, RPS15, SIT1, LBH, RPL3, ARHGEF3, TSC22D3, TSPAN32, IFITM1, NFKB2, PABPC4, PMAIP1, TUBB4B, PSAP, BTG3, LAMP3, BATF, GZMK, KLF6, BRD2, SERTAD1, KLRG1, NKG7, PSMB2, UQCRB, TCF7, CD3G, PRELID1, PTGDS, MAP1LC3B, RPL14, IL21R, SATB1, FYN, RPL31, NIBAN1, TSPYL1, PPIB, AOAH, FXYD2, LYPD3, DDIT4, MT2A, TMED2, CALM1, S1PR5, REEP5, RNF7, TERF2IP, RASSF1, ADRM1, SRP14, KIR3DL2, FURIN, CCL3L1, RPS27A, EIF2A, VAV3, EIF4EBP2, ISG20, TMEM204, COPE, GUK1, NDFIP1, COX17, UBE2L6, EFHD2, CANX, MT-ATP8, DYNC1H1, MT-CO2, STT3B, STARD7, EEF2, HSP90B1, ARMH1, APRT, BIN2, RPL18A, COLQ, TGFBR2, EIF4B, JPT1, ITPRIP, AP2M1, B2M, PRDM1, PDE4B, ARF6, LAT, PRSS23, PTMS, INSIG1, RPL29, IVNS1ABP, CASP1, CORO1B, PPP2R2B, MAML2, PARP12, SDF2L1, KMT2E, DERL1, MT-ATP6, YWHAB, RORC, TPD52, APMAP, RPS6, ABLIM1, TMEM63A, UBB, SMAD3, ATP6V0C, RPL39, C12orf57, ATP2A3, CD320, S100A4, PTPN4, SLC7A6, TESC, RGS1, RPS18, SPN, ARHGAP30, DYNLL1, MYO1G, OASL, TSPAN2, TMEM9B, RASGRP2, H1-4, IQGAP2, ADGRG5, AREG, MYC, DDX24, PSMB8, ALOX5AP, JUND, ARPC5, IFI27L2, FDFT1, VIM, MT-ND2, DYNLT1, CD96, RBX1, RPL7, TAPBP, MAF, ITGA6, TPT1, SEPTIN9, CRIP1, TUBA4A, YWHAZ, SLA, NPC1, CALHM2, PRDX6, CUTA, GATA3, DAZAP2, NFE2L2, BTG1, RORA, RPL15, FAM53B, SAT1, RAB1B, HLA-DQA2, ARPC3, CIB1, RPL9, MT-ND5, KDM5A, C1orf162, PML, ADAM19, ARPC5L, ATP6V0E2, TMBIM6, LPCAT4, CD8B, ARHGAP9, GALC, MYDGF, AIF1, IL17RE, RPS13, MAP4K1, PTPN18, ST13, POMP, CD2, ANKH, PDCD4, SEM1, SPINT2, ISG15, SH2D2A, LDLRAP1, LIMD2, RPL30, ALKBH7, BTN3A1, SNX5, IKZF3, HLA-DMA, TMCO1, LST1, AGPAT4, RPL10, DIAPH1, CHST12, IFITM3, SRRM2, RPL24, CD160, STAT2, IL12RB1, PIGT, PTPRC, PSMD8, ARPC1B, THEMIS, DDX5, FNBP1, GPRIN3, PSME1, TMEM109, DEK, PRKAR1B, SRSF7, GRAP2, PYHIN1, RPS26, TIGIT, ICAM3, JAZF1, PSMB9, RABAC1, RPN1, NPDC1, VOPP1, TLE1, GSTP1, CD58, IDI1, ZC3H12A, RAB27A, RPS27, CXCR4, SEC11C, MIEN1, HERC6, PLAC8, ATP2B1, RAB5C, PLP2, CCSER2, VPS37B, ITCH, BAK1, EOMES, ANXA5, PIK3R5, TMEM14C, PPP1R2, ARPP19, GPI, SAMD9L, ROCK1, OAS3, RPS23, PASK, RHBDF2, CAPZA1, BST2, TNFRSF25, CAPG, HLA-DPB1, ODF2L, PTGER2, NHERF1, KIR2DL1, PREX1, PTBP3, NAMPT, P2RY8, NDUFB10, SSR3, SRSF2, FGR, TXNIP, EIF3H, MTPN, NR4A3, RIC3, IGF2R, TRADD, PSMA6, PLEKHB1, BAIAP3, IKZF2, SLC2A3, SERINC5, RPS12, PTPRCAP, HMGB2, RBM39, SYNE2, IL9R, TRANK1, RAB18, MSN, TMED10, PRR5L, TAP1, TCF25, PDCD5, CNBP, SLC75A1, ATP5PO, S100B, S100A6, MT-CO3, PRMT2, ZNF683, CD82, SLC4A10, KIR3DL1, ACTN4, LTB, NBPF15, BZW1, CALCOCO1, TIAM1, NFATC2, PDIA6, KIF21A, SCART1, SCP2, PPP1R18, MMD, HLA-E, UBXN11, PNPT1, TNFSF10, XCL1, RPS6KA3, TRAFD1, TMIGD2, APOBEC3G, ZBTB44, RUNX2, CAPN2, CST7, LIME1, DBI, CD27, G3BP2, HAPLN3, NDUFA1, AKNA, LYAR, ORAI1, UTRN, RPS14, LRRN3, RPS2, RAB29, IL23R, RAD21, SH3BP2, GIMAP5, FKBP5, PPP1CA, CTSH, TSPAN15, SH3GLB1, CDC42SE1, SH2D1A, IL6ST, PDLIM1, HMGB1, STING1, SH3BP5, PSMA7, NDUFB7, LMAN2, PLAAT4, LGALS9, PHACTR2, CASP4, LILRB1, RPL13, CDKN1A, PTGER4, KTN1, RBCK1, STOM, ACTN1, SIPA1, RRS1, RBMS1, CORO7, IFI44L, HLA-B, CCR4, MKNK1, ADPRM, GAB3, CYLD, NCF1, RHOH, GPR15, PIN1, SRSF3, GDI1, FLT3LG, BIRC3, LGALS3BP, TTC39C, MYO1F, FOXP1, RAP1B, SOCS3, ARHGAP15, PRKD2, ELOC, EMD, ELF1, GPR174, G6PD, BHLHE40, TSPO, MT-ND3, PCED1B, PITPNC1, FYB1, RPL18, SMC4, MT-CYB, PSME2, SELENOH, IL4I1, EVI2B, CRYBG1, DDX60, OSTF1, CLEC2B, IL4R, TRABD2A, FAM177A1, PLAAT3, RALGDS, RPL8, HSPB1, ARL6IP1, RPS8, PPDPF, CHCHD2, SPCS2, PATL2, XCL2, DNAJB1, ADAM12, CSRNP1, CFLAR, EPSTI1, REL, OAS1, ELOVL5, MRPL10, MPRIP, H3-3B, C11orf21, THEM4, C12orf75, FAS, KRAS, EIF3A, TOX, SPOCK2, WIPF1, CYB561D2, SPSB3, RPL38, PDCD1, LTK, CDC42EP3, ID2, EMP3, HSH2D, SORL1, RNASET2, SASH3, RPL10A, AGTRAP
Column: DataSheet_1.csv--gene
Caption: T cells purified from PBMCs of 3 ART-treated individuals (clinical characteristics were presented in **Supplementary Figure 6A**)  Click here for additional data file

Genes (380): CDK2AP2, C1orf21, TLN1, RAB1B, BRD2, CRIP1, CD53, SYNE1, PIM2, SYNGR1, RPS28, TSPAN32, CD44, CD3G, ABHD17A, CD74, EEF2, G6PD, TGFBR3, PPP1R18, MT-ND1, RHOA, PLAAT3, SH3BGRL3, SLA2, RASSF1, RPL28, CD28, PLAC8, KLRF1, CTSW, APOBEC3C, TNFRSF25, BLOC1S1, ARHGAP15, LGALS1, TPM3, RPL39, GPR183, CHST12, RPL34, RPL35A, FCRL6, WDR1, CTSD, SASH3, STARD3NL, JAML, NPDC1, ID2, MATK, TUBA1B, KLRC4, RPLP1, RPLP2, AIF1, LYN, NUCB1, CD82, RPS3A, MGAT4A, C11orf21, RPS8, SHISA5, BSG, CALR, RPSA, GNPTAB, CAMK4, MYL6, CDKN2D, DUSP2, ACTB, KLRD1, DBI, CLDND1, BATF, EEF1B2, CD52, CD244, HLA-C, KIR2DL3, ADGRE5, RGS1, RPL18, NFKBIZ, RPL13, NPM1, RPS23, PAXX, CD247, TSPO, CCL4, RACK1, TRAT1, SCP2, C12orf75, ABI3, VIM, IFITM3, PBXIP1, IER2, TAGAP, SEPTIN7, SATB1, PMAIP1, S100A6, RPS15A, UCP2, PAG1, CDC42EP3, RPL12, CD63, CLIC1, RPL10, CAPN2, PDE4A, CD2BP2, GNG2, LAT, BTG2, ITGAL, RPS21, RPL5, RHOH, LTB, KIR3DL2, RPL32, CAP1, HLA-DRB5, APMAP, XCL2, GNLY, RPL11, OSTF1, PSAP, LEF1, S100A4, CCR7, CD160, GZMK, CYBA, EIF3E, UBB, CAST, DYNLL1, CX3CR1, LPCAT1, PER1, RPS5, BHLHE40, PIK3AP1, RAC1, SYTL3, PLEK, JUNB, RAB29, ACTN4, RPS6KA1, SH2D2A, TCF7, CLIC3, PLEKHF1, GNG5, RPS18, FLNA, PFN1, EEIG1, BIRC3, TPST2, FTL, CD8A, TGFB1, AOAH, ITGB7, TCIRG1, NCR3, TUBB, VASP, DNAJC1, PTGDR, BIN2, TPI1, RPL4, FTH1, POFUT4, SPN, MYOM2, LCP1, KLRG1, ARPC5L, IGF2R, CD55, CD6, MYO1F, GPI, HCST, HLA-B, HOPX, GLIPR1, PDIA3, GSTP1, EEF1A1, HINT1, RAB5IF, ZFP36L2, APOBEC3G, ZEB2, TSEN54, ARPC2, ADAM8, MYL12B, COTL1, SPON2, CD69, CCL5, MIDN, STOM, AQP3, RIN3, S100A11, GZMH, SRGN, BTN3A2, DGKA, PDGFD, SERPINB6, PTPN7, SIRPG, PTMS, TOB1, PLEKHG3, DOK2, LITAF, XCL1, PIM3, PASK, RNF166, ITM2A, LDLRAP1, RPL9, MAPK1, IFITM1, RPL36, ITGB2, CD300A, IKZF2, RPLP0, ACTR3, BTG1, ATF7IP2, RHOC, SSBP3, UBE2F, NDUFB7, OSBPL5, RGS10, DSTN, RPL8, DUSP1, SKAP2, ANXA2, SELL, CCDC69, CST7, CD99, MSN, LEPROTL1, FGFBP2, RPL30, DNAJB1, PPP1CA, P2RY8, RPL10A, KIR2DL1, DHRS7, ADGRG1, KLRC2, PLP2, ARL6IP5, CNN2, NKG7, FLT3LG, S1PR5, IL7R, GZMA, PDCD1, GLUL, FAM53B, CD164, KIR3DL1, STAT1, CYRIB, SARAF, RPL22, TNFSF8, CD27, SH3BP2, PDE4B, HMGN3, RPL41, FGR, EMP3, RUNX3, PXN, MTPN, SLC75A1, EFHD2, GPR65, LILRB1, RPL14, IFITM2, NELL2, NSG1, C12orf57, TUBB4B, TBX21, RPS25, TMEM123, CFL1, CEP78, PTPN22, MAPRE2, TYROBP, ZNF683, ITM2C, CD5, RCAN3, FXYD5, RPL36A, INPP4B, RELB, PRF1, RPL19, KLRC3, CALM1, ARF6, LDHB, TTC39C, F2R, RPS12, AGTRAP, TTC38, SELENOM, SUN2, GZMB, TNFAIP3, NHERF1, CCL4L2, PRSS23, RPL18A, CREM, MYO1G, ITGAM, ARHGAP9, HSH2D, ARPC4, NOSIP, PYHIN1, LSP1, RPS13, LAG3, RIC3, RAP1B, CALHM2, HNRNPLL, YWHAQ, KLRB1, FXYD2, CD320, IL2RB, SUB1, SLC2A3, MCUB, ADRB2, PTPN12, PIK3IP1, CTSC, NCR1, FCGR3A
Column: DataSheet_2.csv--Unnamed_0
Caption: Click here for additional data file

Genes (161): COTL1, IKZF2, TBX21, NKG7, SH2D2A, TNFAIP3, BHLHE40, CD5, MYOM2, RASSF1, MYO1G, AGTRAP, KLRF1, NCR1, HLA-C, CDC42EP3, SRGN, PLAC8, SYNE1, ARPC2, ARHGAP9, CD160, LITAF, CYRIB, RIN3, XCL2, BTG2, CFL1, FGR, PTPN22, DNAJC1, AOAH, DGKA, CX3CR1, PIM2, SLA2, EEF1A1, BLOC1S1, HOPX, DNAJB1, BTN3A2, CTSC, CAMK4, CD53, RGS1, MTPN, CDK2AP2, RHOH, CD74, RPSA, PDGFD, CAST, FLNA, PMAIP1, LAG3, EMP3, RGS10, KIR3DL2, TYROBP, RHOC, RPL9, SPN, TGFBR3, CD82, PIM3, PIK3AP1, BTG1, LEPROTL1, RAB1B, PDCD1, SELL, IER2, ID2, SUB1, IL7R, FTH1, RAP1B, TGFB1, TNFSF8, SSBP3, VIM, ITM2A, CRIP1, SIRPG, ZFP36L2, FXYD5, ZEB2, ITGB2, DUSP1, S100A11, TSPO, CST7, ACTR3, CLDND1, PXN, CREM, UCP2, SYTL3, TCF7, PAG1, PLEK, CALHM2, ACTN4, SLC2A3, MGAT4A, SH3BP2, CCL4, CD8A, MIDN, PLEKHF1, GZMA, GPR183, CALM1, UBB, BATF, MYO1F, CAPN2, ITGB7, LTB, PRF1, PTPN7, STAT1, DUSP2, CD28, PDE4A, MSN, MYL12B, SATB1, AIF1, S1PR5, LCP1, JUNB, RELB, TPM3, CD6, SASH3, PER1, CD2BP2, FAM53B, LSP1, KIR2DL1, BIRC3, BRD2, RPS8, PLEKHG3, HLA-B, DYNLL1, SKAP2, PASK, PYHIN1, ITGAL, CALR, PSAP, CD63, CD69, NFKBIZ, RUNX3, SUN2, EEIG1, HCST, PDE4B
Column: DataSheet_3.csv--target
Caption: Click here for additional data file

Paper: PMC9204588
